Source: Rummagene, which extracts columns of genes from supplementary tables. Genes are given as human symbols even where the study used another organism, and not in the table's order.

Genes (7): ABCA8 ADAM32 DPP6 ERC2 NAIP SLC9A3 TOP6BL
Column: v1.xml-Table_A1-Gene

Genes (9): CLSTN2 CSNK1A1 DNAH9 PDE1C PLXNB2 RB1 SLC14A2 SPC25 ZNF385B
Column: v1.xml-Table_1-Gene

Paper: PMC13510053
